Paper: PMC12423192
Source: Rummagene, which extracts columns of genes from supplementary tables. Genes are given as human symbols even where the study used another organism, and not in the table's order.

Column: 125_2025_6502_MOESM2_ESM.xlsx-ESM_Table_2_pvalues_GAM-ESM_data_file_2_pvalues_from_GAM_model_2
Genes (92): ACVRL1 ADAM23 AHR APBB1IP AXIN1 CA13 CANT1 CASP3 CCL2 CCL20 CCL3 CCL5 CCN1 CCN4 CDH6 CLMP CLSTN2 CNTN1 CNTN4 CPE CRIM1 CSF2 CXCL1 CXCL9 DCTN2 DDAH1 DLK1 DLL1 EDA2R ENO2 EPCAM EPO ERBB4 FAS FLI1 FLRT2 FOXO1 FST FSTL3 GCG GDNF GFRA1 GHRL HGF IGSF3 IL10 IL17A IL17F IL1A IL1B IL23R IL5 IL6 ITGB1BP2 ITGB6 KITLG LGMN LPL MAP2K6 MATN2 MIA NADK NOTCH3 NTF3 PAK4 PARP1 PDGFB PLA2G4A PLIN1 PLXNA4 PPP1R2 PRDX5 QDPR RGMA RIOX2 S100A4 SEZ6L2 SNAP29 TGFA TGFB1 TGFBR3 TNF TNFRSF11B TNFRSF12A TNFSF12 TNNI3 TNR TPP1 VEGFD VSIG2 WFIKKN2 YES1
